Gene lists read by software from the paper's tables and supplementary files (Rummagene). Names were converted to human gene symbols, whatever the organism studied; row order is not kept.

Genes (27): MPO NCF2 ELANE CALCRL SLC15A3 CD1D TCIRG1 GPRASP1 GZMB NAGA WDR48 ATP6V0E2 IFITM3 RAB27A RAB5C ABCA1 MMD ATP6V0D1 RETN LPCAT1 FUCA1 TMEM165 CHMP7 HCK HLA-DOB CTSL PRKCD
Column: 12672_2026_5463_MOESM2_ESM.xlsx-Sheet1-Supplementary_Table_1_List_of_DE-LRGs_associated_with_prognosis_of_AML_patients

Paper: PMC13550311
